Paper: PMC5043072
Source: Rummagene, which extracts columns of genes from supplementary tables. Genes are given as human symbols even where the study used another organism, and not in the table's order.

Column: oncoscience-03-220.nxml--Gene_Name
Caption: Gland and Plasma/Serum. Eleven up- and downregulated proteins are selected and reported in Table **2**  Proteins from prostatic gland that are also present in bodily fluidsaBRAFDPYSCTNNB1IGFBP5MTORPGAM2PECAM1TAGLNTPM3TPM2YWHAZ
Genes (11): TPM2, TAGLN, TPM3, CTNNB1, DPYS, IGFBP5, PGAM2, BRAF, PECAM1, MTOR, YWHAZ
